Gene lists read by software from the paper's tables and supplementary files (Rummagene). Names were converted to human gene symbols, whatever the organism studied; row order is not kept.

Genes (1522): POR MOSMO FGFR3 ZNF688 SLC12A9 FKBP4 CALR SOD1 PUF60 MRPL34 TUBG1 SOS2 LSS PPP2R3B AGA NEDD4 STKLD1 NUP188 TUBA1A LMBRD2 NDUFA2 PTGES2 GALNS GOLGA8B B3GAT1 KIF1A THSD7A CYB5A PEMT SNRPE DOC2A RASL10B FTSJ3 DPP3 PRMT1 PSMA2 PDGFA TMSB10 CCNB3 ZNF274 EFHC1 FXN ASIC3 MLX SH3BGR ANAPC16 CFAP53 PLEKHG1 PTRH1 POLR3H ZNF521 ERG28 MRPL28 GRB10 DDX31 HOXC4 C5orf63 KPNA2 CCNE1 SCARB1 PES1 TBX18 RGS20 VAPB ZNF605 RNF183 BNIP3L TIMM17A ZNF594 NBPF1 PPM1M NOL6 PRDX3 MRPL3 GUCY1A2 C9orf85 DRC8 CNP ATP6V0D1 BSDC1 RAB28 C19orf38 COX6B1 BCL2L2 CRELD2 TMEM182 SLC16A1 CD70 CACNA1C HSPA13 TIMM8B SLC5A6 SCN4A CINP ELOVL4 RGP1 MTARC1 FARSA CHST12 TIPRL NME4 JMJD1C SNAP91 PSMA5 ONECUT3 ANTXR2 AARS2 CUL4A WTIP CALCOCO2 SARS1 PIM2 SHMT2 IFRD2 SHPK MIEN1 KIF20A SNRPD3 USP40 POLR2H NFIL3 NSDHL DEPDC4 CAVIN1 TIMM8A PRKAB2 MCAT DAD1 NOP9 L3MBTL2 CHCHD7 SPOUT1 UNKL ARMC6 DNAH17 RUSF1 ADI1 MAP1A FAHD2A KCNMA1 NQO2 KCNT2 ARRDC4 ROR2 UCN CCDC191 EXOSC8 ZSWIM7 SPON1 CEBPG BAIAP2 NELFB ALDH1B1 NDUFB2 NTMT1 ANKRD24 MYO3A FOXO4 ATG16L1 HMGB1 EFNA1 CNTLN MYO1C PDK1 TIMM23 CISD1 LRP8 SHOX2 HSD17B7 WDR77 SLC52A2 APEH HSPBP1 MIF4GD CFAP43 C19orf53 SLCO3A1 TMEM187 TRNAU1AP TBC1D32 COMMD4 C1QTNF6 TRAF4 DHCR7 ATP5MC1 POLE4 DUS3L PGD ZWINT ZBTB25 ELP5 H2AC12 TSTD2 ATF3 DENND2A JPT1 SLC2A11 ZNF853 RBM3 MED13L LAMTOR4 BCLAF1 STIP1 CCDC122 CCDC50 TBL3 MAP2 UQCRH MTX3 MYO15B SH3GLB1 SH3BGRL3 MUTYH IFT74 TFRC PFAS GTF2I SDHA DEF8 MRPL27 NIP7 TPST1 UACA PEX5L TMEM208 OGT DHCR24 RNF213 ARHGEF10L NGEF COL5A2 C8orf82 RNF32 TCF12 CHID1 RRP1 DNAH6 WDR46 FZD6 BOP1 TCEA2 DNASE1 MUS81 ACLY RCC1L ACCS YWHAG ZNF862 PLIN3 LARP6 STX17 FN3KRP GTPBP2 TLCD3B CHTF18 BZW1 ZNF181 RRP36 GPT2 STMND1 MOSPD2 ARPC1B APLF ABCA1 YJEFN3 LRRIQ1 MIGA2 MRPS21 ZMYM1 YPEL3 DDX54 OAT ZNF331 UNC5CL HRK CTSA ZNF84 TPM2 DNHD1 KIZ TDRP ICAM3 ATP6V1E1 KCTD15 MFN1 DNAH12 RFX3 FBXW4 LPCAT3 TNKS RHOBTB1 SLC7A8 PAX9 TUBB2A PPAN LYPLA2 ADORA2B TUFM SLX4IP GOLGA8A CTU2 SENP6 TBC1D16 TXNIP BRAT1 MSRB1 SCLT1 MAPK10 EPS8L2 KLC4 CCNB1 BCL11B NOC2L JDP2 DMXL2 G6PD NDUFA3 MICOS13 FEZ1 NFU1 TSHZ2 TXNDC17 METTL15 SELENOW KLHL24 ZNF772 KRCC1 TSHZ3 EIF1 CHRNA5 NDC80 HES7 C15orf40 PCED1A ARHGEF2 HSD17B6 DCAF10 RPRM PYROXD1 SRSF3 DUSP16 SLC7A1 NAGPA FUCA1 DNAH11 ZDHHC3 ACTA2 PRELID1 PLPPR2 KCNQ2 KCTD19 ESS2 SP140L GCAT MPV17L2 RIMS3 CCDC30 SAMHD1 UAP1 CEP120 WNK4 CUEDC1 TMSB4X CLN3 RIMS2 TOMM5 ZNF582 NUDT9 ATOX1 RYR2 SRSF7 CNN2 FAM227B ID1 GDF15 SLC38A12 ORC5 HSPA4 XPOT DLG4 ODAD4 CLDN15 STEAP2 EN2 SNRPD2 VDAC3 FGGY CUBN ZDHHC6 VIM NCLN CCDC18 WASHC5 MDM4 DOLPP1 SULT4A1 COLGALT2 BID NOL3 SYCP2 MRPL14 EIF4E2 EBPL HSPH1 SPECC1L SRM LDLR PABPC1 NME1 SLC7A3 SIVA1 ZNHIT2 STXBP6 TMEM97 IRS2 PHB1 HMMR METTL26 YDJC KMT2A BCAP31 CEP95 KIF27 TRMT2A PRRT2 MYEF2 NDUFAF5 LRPAP1 CLHC1 SNCAIP WARS1 NOXRED1 HNRNPAB HRAS GPATCH4 DCLK2 GABBR2 FGFRL1 UBAP2L RRP7A GAL DOCK3 HES1 AMZ2 PIMREG BCL9 NEDD8 ZNF687 HLA-DMB TNIK MAT2A DMC1 ZNF529 MAP2K5 HMGN5 PARP6 NDUFB1 NUTF2 PBX1 SLC41A3 GM2A PSPH SF3A3 NIPAL2 UBALD1 TRAPPC6A PCBP4 ZBTB37 ZNF441 NPTX1 MYPOP AKAP3 REPS2 DTX4 DHRS2 GAB2 IFT88 RRP9 TMEM178B PSME3 CACNG6 DCT ZDHHC16 PCNX2 UFL1 ZNF354A SPINK5 DCLK1 TRIM45 MGAT1 ICMT GADD45GIP1 PTOV1 NOP10 NDUFS6 TUBB TSR1 SELENOM PSMC5 PAQR6 ECHS1 POLR2K TRIP13 ZNRD2 CYB5B GLMP GRWD1 WDR3 SLC7A11 PCYT2 RGS7BP NIBAN1 ZNF26 ATP6V1E2 COL7A1 SLC25A39 HYAL3 SIDT2 WIPF3 VKORC1L1 INPP5J NIPA2 HSBP1 TMEM179 COX7B PARP1 PPIA PELI3 DTNA NHP2 AP3B2 TUBB4B MYL5 ANKRD34A TIMM13 DNAJB1 SVIP SCNN1D CA8 S100A13 DDIT3 DCAF11 UQCR10 STC1 CEACAM19 STX16 ACYP2 CPEB1 C16orf96 FBXL17 HACE1 CYP46A1 TPI1 KATNAL2 WNT2B TRMT61A ARPC5 POLR2E SMIM19 KIAA0408 MYO10 ADCY7 PDE4A RASEF ZNF793 LOXL4 FBXO17 PHF21A UFC1 NFIB HOXB9 TARBP1 EXOSC4 SEC13 BASP1 SETBP1 CFAP97 ARRDC3 TMEM41A ZFAND1 TMEM132B ZNF585A MRPL2 MRM3 WT1 DNAI4 POP1 TMEM87B BTN3A2 ZC4H2 CEP290 MCRIP2 CDRT4 HSF2BP TRIM44 SREBF2 URB1 EIF4G1 MRPL21 SFMBT2 CREB5 TRUB2 FUZ NUCLEOLIN PCDHB14 ZC3H6 DHX30 JUNB SIPA1L2 COL18A1 ROMO1 DEXI ZNF827 STC2 FAM228B PET100 SDC4 C5 CLN6 ARHGEF9 CHD2 TCEA1 PNRC1 DNAL4 SESN2 CFAP68 PLEC TBCK HMOX2 CFL1 IPO4 GDAP1 ARHGDIA ZNHIT1 NEU1 HSPA1B SCD DPY19L2 ATXN2L DNAAF11 MT2A RER1 ATG9A PSMB4 PLEKHG4 INCENP ZNF711 RNF170 UQCRQ WASHC3 DNAH14 JPT2 MR1 ICA1 CLUH BIN1 SCAMP3 PIGP ATXN1 LIPE PUS1 ZDHHC11 FDPS NUDT1 POLR1C SAXO5 TTLL1 NDUFA1 POMP CENPX ZNF391 AGTPBP1 LFNG CCDC68 PAX5 TPST2 CABLES1 ZNF548 HNRNPLL AHSA1 SLC1A4 GOT2 PLCB1 DNAJC30 LPP MAEA LAMB2 TECR LAGE3 KLHDC7B SCLY LETM1 PMP22 SEPSECS ASS1 FBXW8 NPAS3 PTP4A3 FBXO4 TMEM50B LAMTOR1 SLC22A15 FSTL4 HMGN3 FDFT1 CIRBP RUSC1 NDUFAB1 SCAMP2 VLDLR ATP5MJ DRAM2 USP51 NR2F6 SRRT PIR MED21 ALPK1 EBF4 SLC30A3 CATSPERE STAG2 RNASEH2C DNAI7 BMP2 TRMT9B TES ENO3 SYT14 HSP90AB1 LRRC8D VDAC1 MLLT11 KDM7A NDUFB8 CCNB1IP1 ID4 CORO1B ENO1 RARB BEX2 SLC26A6 ERCC2 FERMT2 EMC8 LTBP4 GGACT RAB32 FABP5 AHRR PRPF4 WWOX PWP2 BCAT1 INSM1 IGDCC4 SEC63 INHBE SPACA9 CREB3L4 TOX DNMT3B NUDC MRPS7 EHD4 DDX19A PTRH2 TXNL4A RAN SLC25A1 TRMU PNP NOP56 CCT6B B4GALNT1 UTP20 CNTNAP3 FHOD1 CFAP70 HLCS SCRN3 SUMO3 LARS1 LRP1B EIF5A POLR3C GLIPR2 GCDH PRAC1 NAA38 CFAP300 UBA1 CHGB SPATA18 SDHB DCLRE1A BHLHE41 RETREG2 INTS5 FYN MSMO1 GDAP1L1 ATP6V0E1 CYCS C2orf92 AP1S3 AP5B1 OPTN TATDN2 HHIP CTBS NDUFC2 ABCF2 RBM12 PRIMPOL CTH LARS2 SACK1D HOXC13 ZNF280D AJUBA PCK2 CAMTA2 XNDC1N WWC3 TAS2R4 LEPR CBX1 AFF3 TYW1 SLC61A1 VAMP8 SYNE1 SFRP1 CRMP1 TSEN15 ZBTB20 DIPK1B HAUS7 BRSK1 SERF2 ADGRG6 EEF1AKMT1 PRKN PMPCA PRKD2 COQ5 AGAP1 SOX6 MROH1 IQGAP3 DDX23 FASTKD4 PARD3B L1CAM DPH2 BRMS1 MRPS27 TMEM38A SMC1B ZNF32 CAPG REEP6 TPRG1L PLA2G6 PPIF BAZ2B FCGRT TCTN1 CCDC82 TOX2 CEP57 NUDT16L1 YPEL5 TFIP11 TPRN POM121 GLIPR1L2 ISG20L2 TBL1X PRPF31 DNAJC1 LCA5 CREBRF ANKRA2 PHGDH GLIS3 GABPB2 MRPL20 PLEKHB2 CBR1 S100PBP MRPL41 CAP1 SLC25A32 SNRNP25 ALG3 SLFN5 LIG4 NRGN PSMB3 ELOA CLGN EXOSC7 CNIH2 COX7A2 SPPL2B NEU3 CEP63 CRADD DBN1 PRMT2IP NT5DC2 PPP1R15A ZNF580 NHS SFRP4 GNPDA1 GLA AKNA NDUFS5 FASN CUTA BLVRA TEDC1 PCLAF POLR2L NOS1AP CAMK2N1 SPRING1 MED31 PSMD7 FHIT ROR1 ZNF429 EMC6 KLHL3 AHI1 NBEA SRRD AAR2 C1orf226 NAGA SH2D3C LRRC3 PSMD1 PUS3 FRMD3 CITED1 TUBA4A POLR1G ULBP1 MRTO4 CARS1 JUN PYROXD2 ZNF593 ABHD14B FIS1 ABT1 GDF11 LYRM9 NAV2 PDE7A SIRT7 SNRPG ACACA TMEM161A ASB6 ORMDL2 TMEM91 CCT6A CNPY1 BPGM EFTUD2 ZNF140 NEIL1 RAD23A ATG16L2 POLR3G CCDC15 HSP90AA1 LHX2 TAX1BP3 DDI2 PGRMC1 TRIM66 OARD1 POP5 INSIG1 KRI1 GMDS LSG1 SLC25A42 BBC3 AP3S2 ALG10B TEAD1 ZNF829 ZDHHC22 HIRIP3 PDCD4 ROBO3 PPP2R1B CELF5 TRIB3 METTL13 DHDDS TCF7 DDX59 CACNA1B ZNF471 ID3 FPGS NMI CHRM3 SDCCAG8 CHD5 GEMIN4 AKT3 R3HDM2 SAMD11 CSTB TMEM126B RGMB RBM19 FAM162A ATP5MF PEPD RAB1B TSLIG3A CA2 MVK FOXP2 HMGCS1 ZMAT1 ELAC2 DNAJA1 CISD3 MVP DOK1 HHAT SNTB1 ARMC5 HERPUD1 PTGES3 RANBP1 VEGFA RPUSD1 BYSL PDE4C RMI1 PLXNA4 ZRANB3 UTP15 NICOL1 KCNB1 CELF4 FAXDC2 LONRF2 PRDX4 NDUFB6 ZNF550 PAK1IP1 ARPC4 SAPCD2 ZNF589 STEAP3 ALG9 UNC5B AMT CYB5D2 IMMP2L ANKRD13D CLPB NFE2L1 FGF21 ACTB SLC9A1 ARSG COPRS GNG4 STAT1 SDF4 LRCH2 DDB2 PLCXD1 MRPL9 FAT3 PTER PLCB4 RTKN SC5D PDK3 CEBPB NTHL1 SETD7 MEF2A CDH2 EPHA5 TWNK HSPA8 AKR7A2 DAZAP2 TMED9 TPM3 PAFAH1B3 NUP37 SH3KBP1 ABITRAM PYCR3 SEL1L HSPE1 ZSCAN23 METTL25B GABBR1 FAM227A MACROH2A2 PSMB5 SRSF2 ENKD1 SLC25A4 THBS3 FAM167A ATF5 PARK7 TUBB4A APRT IDI1 NCS1 PTDSS1 BCL2L12 TBC1D5 PTPRM PNPLA3 SCN11A TMEM42 ACTG1 ZBTB8A CCNQ PIK3R3 COX7C MRPL4 ACTR1B HGH1 VDR TTLL3 ANKRD26 GNAO1 MAN2A2 IMPDH1 CCDC32 DDX39A IGF2BP2 MRPL36 EBP VCP SPAG16 RGS5 GFPT1 SLC25A5 LSM3 CECR2 PCM1 NEFM CCDC86 ACOT11 IRF2BP2 HLF AARS1 TALDO1 ICA1L OST4 ENDOG NSUN2 CAPNS1 TUBA1C PHF21B MAGEA10 SDSL OPA3 G0S2 ATP5ME EIF3B CCT3 CENPW RBM41 CD59 TSC22D3 CA5B MDN1 PPA2 ATF6 DCXR MFAP3L SLC24A1 NCDN IQCM FBLL1 TEX15 DSC3 TMEM47 CANT1 TMT1B BEST1 C11orf96 MTHFD2 RFLNB ZCWPW1 CDK5R2 DYNLL1 LRP1 ABRACL SCYL1 CLEC2D SECISBP2 SORCS1 SDF2L1 PCDH17 CRY1 ARPIN COX14 DPP9 PSAT1 CCND1 ST6GALNAC4 C4orf33 CRYZL1 COL2A1 ZSCAN30 JMJD6 LSM10 TRMT10A LRP12 ZNF536 ATP5MK BCR YIPF4 ZNF461 FUOM TUBA1B BZW2 RAD51AP2 IL17RA MAP1B DNAJC22 JMY POLR3K ANK2 LMO4 ZFAND3 TTC34 PKD1 ABCF1 ATP6V0B GTF3C6 PPRC1 NMU MYL6 TMEM59L SCG3 SMIM14 PPM1N ADISSP PLOD1 CATSPER2 PRSS27 EIF4EBP1 ANKRD31 VPS52 PRDM16 PROCA1 TMEM106B ELOVL6 PTPN13 RORA BORCS8 AURKAIP1 NCAM1 CD2BP2 ZNF268 GSTP1 SNX8 LDHA SLC2A1 MTA1 HEXIM1 VMA21 SEMA3B SPATA17 DET1 NOP16 PITPNA DDT LACTB TTC28 GNAI2 VWA1 CACNA2D1 INTS1 SPSB3 S100P POP4 NPIPB2 IARS1 ZNF76 NDUFA12 C1RL LONP1 RFNG RHOB SNAPC1 DYNC2I2 ADAMTS13 BLTP3A SHQ1 CTNNB1 RDM1 FLT1 PSMA3 SLC9A8 TOMM22 STARD7 LRRCC1 CCDC171 BACH2 TFDP1 PAN2 TIMM10 METAP1D TMEM267 WDR31 DHX37 HMGCR WDR4 PYGB SPEF2 ZDBF2 ASL EFCAB6 MYORG RAB5IF DZIP3 IDNK ASNS H1-0 CRTAC1 FASTKD5 CKB TEDC2 DTX3 REEP5 NUPR1 BEND6 ADRM1 PTCD2 PUSL1 SLC25A11 SQLE IQCH WSB2 PAICS LGR6 ZNF572 TCP1 SCX MIA2 GRPEL1 EARS2 PGP CMTM8 NLGN1 FRMD8 CCDC28B KIF1C TRIM13 COA3 IGF2 SEMA4A EMG1 ABHD17A NHERF1 MRPS12 CLIC4 MFSD2A PHF7 PHF23 PIF1 CHPF DCTPP1 SLC25A27 VRK3 CDK5 HMOX1 STK33 IMP4 GYPC FGF9 COMT PNPLA2 SLC44A5 ATP5IF1 MAPKAPK3 KLF12 PAG1 ITIH4 RRM2 EFHD2 SLC27A4 ZFP62 ZDHHC12 MED10 CPS1 TTLL12 CDC42BPA GEMIN5 KDM6B CD320 MRPL23 ATP5MC3 TRMT112 RRM2B ZNF577 RWDD2B COMMD5 ATG10 GJA1 ECI2 SLC25A10 FAN1 RAPH1 KLF6 APOLD1 CEP44 SPEN SMIM12 RAB29 NCOA7 FEN1 TUBB6 CTF1 ATAD3B PCLO KLHL21 TTC38 CLPTM1L TRAPPC2L ISG15 IFT38 CYFIP2 SLC39A10 INHBA CMTM6 SLC6A8 CHGA ACAT2 TMEM177 FLRT1 SNRPF USB1 DLAT ARB2A TRPC1 BBOF1 MRPL19 F8 LRRC17 PMFBP1 LRRIQ3 CACYBP CFAP44 CCNF VPS25 HARS1 AK9 TASOR KNDC1 IDH1 PRDX6 PRDX1 NEBL SLC25A17 RAD50 PSMD12 TLCD2 TUSC2 DAPK2 CAPN15 SLC6A9 ENOSF1 MSRB2 SCMH1 IMP3 DBI GRIP2 SCN3B ALDH1L2 KHDC1 RPS6KA2 ARMH4 RTL5 C11orf65 DEGS2 SLC38A1 XBP1 INHBB BORCS7 ELOF1 ATP2A2 BCAS3 HGSNAT HOXD8 PPARGC1B ZFP90 SIRT5 SLC43A1 SHC2 GINS1 COPS9 XRN1 CTSV DDR2
Column: mmc2.xlsx-2_Filtered_DEGs_Control_vs_KD_2-Gene_ID
Caption: Table S1

Genes (1266): UBE2G2 ZNF577 EBP C5orf63 CCDC122 TAX1BP3 DHX37 KDELR2 TDG KCNT2 NDUFA2 ZNF829 GRIP2 PPA2 IDNK MYL5 TMEM130 NLGN1 CLGN ACTG1 PRMT1 MCRS1 VKORC1L1 ICAM3 CITED1 ZC3H8 ABT1 CCDC170 EMC8 STEAP3 CDC20 SNAPC1 GSTM3 PDCD4 SEMA3B NDUFB2 EBPL ZMYM1 ADGRG6 LMO7 EFTUD2 TSR1 MYORG MRPS21 WDR3 PHYH VAMP8 SACS AKNA TYW1 CREB5 TMEM59L RAD50 LSS ANKRD24 ARHGEF2 STMND1 ROBO3 COX7C NHS DCAF11 KDM7A KHDC1 HSPA1B POP1 COL2A1 POP4 HGSNAT AHI1 DCLK2 NUP188 DNAH14 PCM1 DAG1 GEMIN6 CTH S100PBP PAG1 NFATC1 CTSV NME1 CALCOCO2 OFD1 ZNF853 CFL1 FDPS GCDH EIF1 GINS4 FZD5 MVP SH2D2A YPEL3 PSME3 NGEF SPTBN4 TMX1 TUBA1A C14orf119 RAB32 RHOB NBPF1 RIMS2 WNK4 DTX4 PRSS27 HSPA13 LARP6 TMSB4X HMMR NEU1 DCAF10 PRRT2 RHOBTB1 C5 CCDC15 EDA2R ARB2A WDR4 TSLIG3A CCDC110 ALDH1L2 NFE2L1 AHSA1 MED10 TRMT2A WWC3 SHQ1 PCSK2 UQCRH ITPRIPL1 DNAJB1 SCRN3 PITPNA PRELID1 ABHD14B COLGALT2 EN2 SNX8 CENPX REPS2 NEFM RRM2 POM121 SPPL2B FBXL17 AGTPBP1 RCC1L HMGN3 RASEF MR1 WDR45 PAX5 GLMP ZMPSTE24 MAP2 BCAS3 ATP5MC3 MRPL28 MRPL36 NOS1AP DEXI CD59 IFT74 MED28 LRMDA PLCB1 PIM2 LACTB HRAS TOMM5 IRF2BP2 HSPE1 PCLO NUDT8 CFAP263 NCAM1 TNIK KDM6B YDJC SHOX2 RAB5IF FBXO4 LRCH2 CHP1 SLC6A9 LRP8 ZNF711 SLC19A1 AGA MAP7D2 MSRB2 BRMS1 ID4 DCXR DTNA NHP2 ZWINT UFL1 PDE4C RRP1 ZC3H6 FXN DDIT3 CCT6B PDK1 RAN ZNF32 ZC4H2 CLMN TMEM47 DUSP8 PNRC1 STC2 ID3 TMEM187 BOLA1 CEP290 KIF1A CYFIP2 SARS1 PNPLA3 POMP ARFGEF3 LETMD1 RNASEH2C C11orf96 DBI CCDC50 PPAN SLC1A4 GDF11 BEX2 FBXO17 HHIP ZRANB3 BBC3 TBC1D5 DCDC1 TBL1X CEBPG AARS1 LIG4 PPM1N GLYCTK TIMM50 BCL11B TUBA1C INSM1 SLC33A1 PARD3B CACYBP ADIPOR2 CA2 CNP SYNGR2 CRY1 FKBP2 RRP9 TFE3 SC5D METTL15 BNIP3L FYN TSC22D3 VDAC3 SCML1 MRPS7 PSME1 PCLAF LAMTOR5 CDK5RAP3 NDUFC2 ZNF536 ARPC1B PUS3 ASL PSMA3 ISG20L2 EXOSC7 LAMB2 RWDD2B SDCCAG8 SOAT1 MAP1A C1QTNF6 NT5DC2 ANKRD26 SLC38A1 ATP5MJ CYB5B HSBP1 PRDX3 LARS1 ORMDL2 CCNF DEGS2 HLCS SNRNP25 ACLY TBCK SUMO3 BYSL GLA DLAT CIC DPYSL3 MICOS13 R3HDM2 BASP1 TRIQK LETM1 ORC5 BID CORO1B NIBAN1 CARS1 RAPGEF3 METTL13 CHST12 SCN4A SLC52A2 DCTPP1 NELFCD COMMD4 TPM3 AAR2 COX7A2 LARS2 ADI1 HUS1 CFAP20DC NUBPL LYRM9 CEP95 GDAP1L1 YWHAG CPEB1 XPOT TMSB10 TLCD3B TK1 PET100 DHRS2 MDM4 HOXD8 CEP57L1 TRIM44 SEZ6L2 ARPC5 NUCB1 GEMIN5 ASNS SAMD11 REEP6 IMP3 SNTB1 RNF213 FZD6 AFF3 CCDC171 CYBC1 ATG10 NDUFB7 PCK2 MARCKSL1 AK7 RPRM SDHA ZDHHC11 ALG10B ARRDC3 PTRH2 C1GALT1C1 G0S2 OARD1 TIMM17A IGF2 FAM167A CANT1 BCLAF1 DTX3 TPI1 TAS2R4 APEH CRK MGST1 SLC25A44 NUDT16L1 ASS1 CLPTM1L PPARGC1B HNRNPAB POP5 ZNF862 PLEKHA8 TPST1 TUBB TLCD2 MIB2 SPACA9 TOX POLE4 HSD17B7 TMEM178B OSTM1 MALSU1 CFAP97 CTF1 ZNF354A INSIG1 ARHGDIA RAB29 RRM2B LMO4 CEP63 SELENOT C19orf38 PSMA2 CREB3L4 WIPF3 PGP SCN11A TAPT1 SLC7A3 USB1 SHMT2 GGACT RBKS PSMA5 SESN2 PLXNA4 ANKRA2 POLK DNAJB9 ID1 FBF1 CACNG6 ABCF2 NOP16 NOL3 LDLR SORCS1 RUSC1 PPRC1 SRCIN1 ALPK1 PARK7 NTHL1 TCF7L1 ACBD4 GNPDA1 BMP2 BZW2 PFAS ONECUT3 IMP4 CYP46A1 INCENP PXDC1 RGS5 IMPDH1 EXOSC4 SLC25A5 ZMAT1 STAG2 PCYT2 ATG16L2 ZFAND3 FERMT2 MUS81 ZNF274 RAD23A EIF4EBP1 GMDS SPAG16 UCP2 CFAP53 SLC6A8 RETREG2 MESP2 ZNF585A FOXO4 CHRNA5 TES KATNAL2 UQCC5 ATP6V1E2 VIM ACTR1B CCDC82 ATP6V0B TMEM106B CLIC4 TTLL12 FGFR3 H1-0 ICA1L TRIM13 ABCA1 NDUFA9 ARHGEF9 BCAP31 RAB39B MYL6 TSHZ2 CLU PEPD UQCR10 MKS1 UACA ISG15 ENDOD1 RBM19 RTL5 CLN3 LYPLA2 VAPB NDUFB6 CLPTM1 RGS16 DNAH6 URB1 ADAMTS13 G6PD SDF2L1 PRDX1 DNAH12 RPS6KA2 SPON1 LONRF2 TRUB2 LSM3 SLC38A12 MRPS12 ZNF280D ZNF580 LTBP4 MRPL3 NDUFS6 SQLE NARF WDR31 PRKAB2 TRIP13 KRCC1 VEGFA CAMK2N2 PDGFA GFPT1 ATF3 DDX23 CCNQ DIPK1B PTER RBM3 MRPL20 ACACA STX17 SETD7 LRRCC1 TPM2 LPCAT3 KCNMA1 HOXC13 PYGB PTGES3 PSMC5 SLC26A6 PLEKHA2 SYCP2 LAMP1 CECR2 CTSA MRPL41 NDUFB8 LRRC8D CEBPB KHDRBS3 CALR UNC5B NHLRC2 PPP1R15A METTL25B BEX1 SLC50A1 HMGCS1 PNPLA2 TRO CTNNB1 IPO4 MAP1B GINS1 GPRASP2 SPEN DNAI4 PPIL1 SLC16A1 POLR1C DSC3 DYNLL2 SCARB1 SEL1L ARRDC4 HSPA1L TATDN2 ARMC6 SLC12A9 PRDX4 TIMM13 CEACAM19 VPS33A C9orf85 FKBP4 PSAT1 TIMM10 TMEM97 APRT KLHDC7B FBXW4 SLC43A1 NIPA2 BAIAP2 DCBLD2 CLEC2D CCNB1IP1 SIPA1L2 RETSAT POLR2L RANBP1 SPEF2 PPP3CA POLR3H ACAT2 TUSC2 C19orf53 TMEM91 ST8SIA4 RCC1 COX6B1 ZNF441 MEF2A NDC80 ATF5 KLF6 NSUN2 DBN1 GUCY1A2 AKAP3 BLCAP DNHD1 ATXN1 ZBTB20 HAUS7 HMGB3 FEZ1 SDSL POLR1G AMT IRS2 TALDO1 SPECC1L BHLHE41 TPMT TNKS FLT1 RBM12 COX14 SRSF2 TEX15 ALG6 SOX6 TTC38 SCYL1 NIPAL2 TXNDC17 YARS1 SETBP1 TECR BRSK1 NHERF1 SAMHD1 DDB2 OPTN NUDT1 WNT2B DDX39A MTCL1 COPS9 KCTD15 RTKN RAD51AP2 SEC63 HOXC4 USP51 GM2A TRMU ZNF521 DNAH11 XRN1 DIAPH2 DDA1 INHBE PDE4A AKR7A2 NSDHL PRDM5 TFRC CIRBP BAZ2B MRPL4 FIS1 RFX3 THSD7A ENKD1 TRAPPC6A LIN28B TTC34 SNAP91 IDS SOD1 SIRT5 SULT4A1 JPT1 CTNS NDUFS5 CINP TMEM50B PRKAA2 FEN1 BCAT1 TDRP VLDLR PABPC1 PAICS RIMS3 TRNAU1AP FBLL1 DCAF8 BLTP3A ZFAND1 ATOSA FAHD2A EMC6 ZNF529 PLEKHG1 LRRIQ3 DAPK2 SH3KBP1 REEP5 CDH4 METTL1 IMMP2L NIP7 EXOSC8 PPIF ABITRAM ENO3 ATP5MF HERPUD1 FAF1 TBL3 HSP90AB1 DNAL4 ZNF76 MAGED2 DMXL2 SHKBP1 CHRM3 DNAJA1 MPND ZNF605 TUBA1B SLC7A1 ZDHHC22 WDR46 FAM227A PWP2 ESS2 MED31 ZBTB8A DNAJC5 INHBB TIMM8A LPP PSMD12 SIDT2 TIMM23 MTARC1 MAP2K5 SLC25A17 ZNF84 PRMT2IP YPEL5 BACH2 ALDH1B1 POLR3C LRRIQ1 METTL26 SLFN5 TNFRSF10D TRIB3 PBX1 TFIP11 PITPNM3 PRDX6 KIF20A MTHFD2 FSTL4 TIPRL DHX30 MLX ZDBF2 TSTD2 ODAD4 RNF170 ARPIN SRSF3 SRRT CNN2 FTSJ3 ACAD8 KIF27 ZNRD2 NEBL PAK1IP1 RORA CLHC1 MT2A SLC7A11 PMPCA SLC61A1 SRSF7 NKAP CCT3 PROX1 SH3YL1 HEXIM1 MYO15B LYN RNF13 CAPNS1 ECI2 SRRD ATOX1 UBAP2L EARS2 F8 DOCK3 DYNLL1 TFDP1 SLC44A5 EMG1 ABRACL TMEM177 HES1 LDHA PUF60 RIOK3 CRELD2 SEC13 PSPH INHBA NEDD4 NDUFA12 ZFP90 KIZ KLHL24 METTL16 CREBRF RAB28 MSMO1 DCT SLC60A2 SF3A3 PLOD1 CCNE1 EIF3B MRPL14 TRMT10A OAT NICOL1 MSRB1 GABPB2 FHIT TRMT10B MTA1 EIF4G1 ECT2 ATP5ME MUC1 CRTAC1 SNRPE HHAT TXNIP KCNQ2 AP3B2 PTGES2 NAGA JMJD6 MIA2 RDM1 PROCA1 MYO3A FASTKD5 GABBR2 ZNF518B ZNF268 DDR2 TCF12 CAP1 RBX1 BORCS8 NCLN NR2F6 SMC1B NEDD8 PRDM16 SLC25A11 CCDC191 FHOD1 MYEF2 CELF4 NUDC DDT DNAI7 IFT88 JHY MOSPD2 COMT ZDHHC6 NOP10 TRAPPC2L SCLT1 LAMTOR1 PSMB3 SPRING1 CYB5A PES1 TUBB2A DPH2 KPNA2 ZDHHC3 TUBB6 SIRT7 COQ5 CDKN1A DMC1 RMI1 MAT2A NMU GSTP1 TUBA4A ZNF33B ZNF768 MRPL23 PLEC RBM20 PLEKHG4 PGRMC1 CCDC107 CAPG CA8 PCED1A GAB2 TCEA2 CYCS POLR3K HRK TRIM66 EYA3 RRP7A GNG4 TIMM8B MCAT EIF2B1 MFAP1 PPP2R3B MTX3 FAN1 LIPE SLC16A6 IFT38 SLC7A8 ANK2 FARSA HS3ST3A1 CENPW LRP1 MAEA HSPBP1 SPINK5 TCTN1 S100P RAB35 KPNA6 CFAP300 PMP22 JPT2 HMGCR EBF4 ELAC2 GTF3C6 SMIM14 APLF ANKRD31 DUSP16 RFLNB FOXP2 DNAAF11 CHID1 ACP2 SNRPD3 IARS1 TEDC1 GPT2 TRIM54 KDM1B ZNF395 LRRC3 BIN1 PCDH17 LLGL2 FABP5 FGF21 POR LOXL4 IQGAP3 RYR2 NOC2L NEUROD2 CHCHD7 TPRN FOXD1 CSTB FGF9 HMGB1 SAPCD2 UMPS NUTF2 ZNF26 MED13L GRWD1 CLN6 PKD1 JDP2 ICA1 DOC2A AKIP1 PHF7 OGT MIEN1 CATSPERE TEAD1 MLLT11 SNRPD2 ZSCAN30 ZBTB25 GABBR1 CBR1 VRK3 PLPPR2 GCAT TASOR ST6GALNAC4 SPATA18 SCYL2 ENO2 RSRP1 ZCWPW1 SCX MYBBP1A NDUFAB1 PIMREG ATF6 TSEN15 PHF21A C15orf40 GOLGA8B ZNF548 WARS1 CNTNAP3 CAMK2N1 ULBP1 GADD45A SCD GADD45GIP1 UTP20 B4GAT1 OST4 GRB10 FUOM PIGW CHD2 CFAP70 EIF4E2 SLX4IP FAM228B GTPBP2 GAL SPATA17 PGD HARS1 MFN1 ZNHIT1 GPATCH4 SLC2A11 MELTF YJEFN3 PAN2 SYNE1 ELOVL6 SLC5A6 FAM162A SLC25A10 RPUSD1 FAM217B NUPR1 JUN ALG9 DHCR7 SMIM19 PTPN13 GTF3C1 B3GAT1 USP40 HSPA8 COA3 DLX4 CD70 ROMO1 FDFT1 PRIMPOL TMEM38A AVIL MIF4GD AHRR ARPC4 ZC3H12A ATAD3B PFN4 FAXDC2 KCTD19 SNCAIP PLIN3 GOLGA8A PBX3 ATXN2L CUTA RNF32 PHGDH PNP TOMM22 FAM169A NUCLEOLIN NDUFA3 ACP6 AP3S2 GJA1 PSMD1 FASTKD4 PPM1M JUNB PTPRM ACTB FBXW8 GDF15 MRPL34 PHF21B SEH1L PRKD2 WDR77 VCP TMEM179 MCRIP2 PDCD6 ATP2A2 SCNN1D ALG3 PRKD3 C2orf92 MRPL9 SLC41A3 IQCH DEF8 NDUFA11 HIRIP3 CACNA1B CDC42BPA DHCR24 CEP57 DLG4 JMY FUZ DDIAS EFCAB6 COA1 EEF1A2 PCBP4 LRP1B AGO4 HMOX2 DOK1 PPIA AJUBA KLHL3 TMED9 CYB5D2 SHC2 GEMIN4 RPL26L1 DEPDC4 LRPAP1 CA5B PARP6 IDI1 SNRPG STIP1 ATP5MC1 AASDH NCOA7 DHX33 ROR1 TLCD1 CGN TEDC2 NUP37 AGAP1 GYPC GRPEL1 PTP4A3 PTRH1 STARD7 XBP1 HOXB9 BEST1 DAD1 FUCA1 MOSMO CBX1 CTBS STC1 CRMP1 HSPH1 APOLD1 MAP1S VDAC1 ACTA2 NOL6 AKT3 PLCXD1 SH3BGR UTP15 FASN DENND2A MAN2A2 EIF5A FAM184A POLR2H TUBB4B ERG28 HSP90AA1 ATP5MK MORC4 TBC1D16 PARP1
Column: mmc2.xlsx-4_Filtered_DEGs_Control_vs_KD_3-Gene_ID
Caption: Table S1

Genes (1293): WSB2 PSMB5 ANKRA2 ZNRD2 RASL10B IFITM2 HMGCS1 C19orf53 SLCO3A1 KCTD15 SNAPC1 CALCOCO2 BZW2 BACH2 MYO1C ZFAND3 ZNF550 AJUBA DAPK2 RNF32 LOXL4 LIPE SLC6A8 MUS81 SNRNP25 MTCH2 TRMT6 MRPS21 MOSPD2 LIN28B CLGN ZWINT POLR2K NEIL1 RBM20 NAA38 PDCD6 CEP126 FGF9 IFT74 ATP5MC3 NEU1 FPGS POP1 ZNF33B ALDH1B1 SNRPD3 ARHGDIA SLC7A5 EIF3B CAV1 AKR7A2 ACAT2 PDCD4 AP1M1 FAM162A ALPK1 BLTP3A ZSCAN30 CCDC171 TRMT10B GEMIN4 STX16 CTBS RWDD2B CFAP70 CDC42BPA CCNB1IP1 DDX39A ZNF84 CALM3 ATG10 USB1 RBX1 PCDH17 SORCS1 ARHGEF2 FYN JUNB ODAD4 ZNF711 TUSC2 SOD1 NOS1AP FBXO15 CUTA TRIM44 ZNF529 EPHA5 GLMP EXOSC4 SCN4A IMP4 BMP2 DLG4 PTPN13 MYBBP1A TMEM50B TMEM177 FZD6 HMOX1 JMY TMEM59L SDCCAG8 GSTP1 NDUFB8 STAG2 GAL CDKN1A DNASE1 ENDOG FERMT2 SNRPE DAZAP2 GTF3C6 ZNF793 DYNLL1 PRELID1 ZNF548 SLC25A27 LZTS3 SCG3 PRDM5 SLC7A1 FN3KRP ADAMTS13 HSP90AB1 MAPK10 ZNF829 TMEM179 KRCC1 PARD3B PPRC1 PMP22 CFAP97 FOXP2 PRDX3 LRPAP1 NUPR1 GRIP2 CLIC4 ACACA PSMA2 UCN MYL6 ARPC1B REPS2 TRAPPC6A NOP16 POLR2L EMG1 SMC1B CLN6 CENPX MED28 NQO2 SCNN1D AKNA MR1 JUND ZNF331 ANKRD24 GLTP SPATA6 SYCP2 UMPS CHAF1B PNP HMGA2 MSRB2 POLR2A SEMA3B DNAJB9 TOX BCKDK F8 MGAT1 PAX5 CABLES1 SRSF2 ULBP1 INSIG1 FBLL1 DTX4 ATF3 ROBO3 C9orf78 MRPS7 BASP1 TFDP1 FBXL17 REEP6 MSMO1 R3HDM2 IMMP2L RIMS2 GMPPA SLC3A2 SPARC CBR1 TMEM178B ARFGEF3 TM7SF2 JADE3 NUCLEOLIN PPM1M CHGB CD70 DNAI4 UBAP2L ZNF441 NBPF1 NUDT8 GTSE1 PSMA4 RRM2 COPRS POLR3C MRPL23 RNASEH2C SPON1 RTCA GOLGA8B ZNF853 UNC5B PTPRM RRP9 TFRC ACLY CAMK2N1 WWC3 LNP1 LACTB TMEM91 WASHC3 LSM3 RITA1 HHAT UTP3 DDIAS NEBL ARSG WNK4 HLCS UTP20 CRTAC1 HIRIP3 ATP6V1E2 NOP10 SULF1 DEGS2 ICA1 KDM1B BCLAF1 APEH STARD7 B4GALNT1 REEP5 MRPL14 POP4 WDR31 NDUFAF8 MCRS1 XPOT HHIP DCTPP1 DMC1 HES1 LGR6 AMDHD2 RAB28 FRMD8 EXOSC8 WNT3 ST6GALNAC4 PREP DPP7 HSPA13 LDHA AKT3 TAS2R4 PLCE1 ATG16L2 RAD51AP2 PIM2 C1QBP YJEFN3 IGF2 RHOBTB1 HARS1 PGD NEXMIF ARPC3 EARS2 SNAI2 CEP63 BEX2 SFT2D1 CLEC2D SIRT5 MRPL41 SPATA17 GRPEL1 RRP1 EI24 PXDC1 ZRANB3 NME1 MRPL27 IQCH PPARGC1B NDUFA3 TRIM66 NCDN CTSV NME4 GSTM3 MTCL1 TSEN15 RPA1 SPACA9 IMP3 INHBB MRPS12 DNAJC5 CHMP1A POLG NAGA KHSRP CECR2 PARP1 SCYL1 VCP HRAS TYW1 CACYBP PABPC1 LTBP4 RBM12 CNTNAP3 GABBR2 SRRT TUBA1C GAA ATOX1 EIF4E2 STK33 ATP6V1E1 NCAM1 MAP2K5 ERG28 SCML1 CCDC68 CYB5B ZFAND1 KLHL21 DCAF10 LRRC23 SIRT7 MICOS13 PNRC1 PNPLA3 MIEN1 ZNF536 AP5Z1 ZDHHC11 CEP95 ARPC4 SNRPG SLC25A17 ZNF585A CA5B WSB1 ARFGAP3 MYL5 CALR CHCHD7 PTRH2 LEO1 CCDC15 PMFBP1 PROCA1 SIPA1L2 DDT CELF4 SQLE SELENOW MCRIP2 PRTFDC1 PRIMPOL AGA SVIP FKBP4 CD59 C1orf226 CTF1 JMJD6 ABITRAM GRWD1 TRIM54 DENND2A LRRC14 TMEM187 SPATA18 ENO3 FMR1 TIMM8A OGT RPL7A TSLIG3A LCA5 VPS33A EIF4A3 FASTKD4 NTHL1 HEXIM1 SNAP23 INHBE SLC7A3 TRIM13 CAPNS1 OTUB1 SF3A3 SH3BGR POLR3H ZSWIM7 INSM1 IARS1 KLHL3 PCLAF ANK2 STIP1 RFX3 UQCR10 SH3GLB1 SLC16A1 SERF2 VDAC3 SNRPD2 COL2A1 ZNF268 TEAD1 CLPTM1L SNRPF DNAJC12 VDAC1 MACROH2A2 SAPCD2 AHSA1 KCNAB3 LAMB2 ISG20 ECI2 DAD1 SDHB NEDD4 FBXO17 TAX1BP3 OARD1 PFAS LARP6 ATXN1 VMA21 CFAP68 AHRR ACOT11 METTL26 PTOV1 BSDC1 LCAT SLC2A1 SLC13A3 RGS5 IRS2 OST4 CRY1 COX7B MELTF TTC38 PAN2 CAPG RAD50 SYNE1 SC5D NDUFS6 TXNDC17 UFC1 RPL36AL DHRS2 HSPBP1 TTC34 RRP36 DNAH11 SEL1L CFL1 OPA3 ZNF181 CTNS USP40 BBC3 NUTF2 PIGP LAMTOR1 LRRIQ1 NOL3 HSPE1 AARS1 BHLHE41 HRK ATP5MJ CYB5D2 ABT1 ELOF1 KLF6 KCNQ2 DENND1A SRCIN1 RBM3 CLN3 COLGALT2 BORCS8 FDFT1 ISG15 METTL1 RTKN LEPR CYCS ATP5F1E RTL5 TPM2 ARB2A EIF4G2 PSMA3 EN2 GOLGA8A GTPBP2 OSTN SCARB1 TRIB3 IRF2BP2 TMEM47 CAP1 ID1 TEX15 POMP PSAT1 HMGB3 PLAGL1 KIF1A NICOL1 DTX3 LARS1 PYCR3 IGDCC4 KIF27 MLX MDM4 SLC7A11 ENKD1 SLFN5 INCENP PIGS CHRNA5 DYNC2I2 GSDMB MAP1A PMPCA CCDC122 NCBP2 ACTB TK1 TEDC2 TMSB10 FARSA MT2A KATNAL2 REPS1 EMC8 GABPB2 HLA-DQB1 NEDD8 DNAH12 ZYX ATF5 ALDH1L2 SNTB1 ASNS POP5 JPT1 ENOSF1 LYN MRPL28 AFF3 FASTKD5 TIMM10 DOLK SCRN3 VAPB SRSF3 PREB TRAPPC1 WDR77 CPEB1 ZNF862 CLU CEP44 NDUFB2 C9orf85 GM2A SLC61A1 POLR3K IMPDH1 FAM169A PLIN3 TCF12 PLXNA4 FXN CTSA HSPA4 MYO15B AKAP3 VIM LMO4 EIF4EBP1 PDCD2L PARP6 DTNA ATP5MC1 ZNF674 DCLK1 POLR2H ALG10B NDUFA2 ELAC2 AMOT SLC26A6 GCAT PTGES2 IFT38 UNKL PPM1N MYO3A NDUFC2 CNN2 CAMTA2 ZNF354A STC1 SLX4IP CA2 FAM32A LSS ABRACL SRSF7 TRAPPC2L DLAT VDR ATP1B2 CUBN DOC2A SLC9A8 KIF1C LETM1 MTMR1 SNX8 PSMD1 WTIP RGS20 ATAD3B WIPF3 LRRIQ3 PPA2 ONECUT3 HES7 PKD1 DEPDC4 ATXN2L PSMB4 C11orf96 SLC4A11 FKBP2 CACNA2D1 FUZ SUFU CYB5A GTPBP6 XBP1 ZNF521 UCP2 SDSL TMEM170A ATF6 GNPDA1 PRDM16 SLC7A8 CCDC30 ICAM3 ID4 SPINK5 CRELD2 PAG1 C5 TUBB4B SYT14 ACRBP MALSU1 INA TLCD3B ASS1 TATDN2 S100PBP GAB2 LRP1B PET100 STMND1 LRRC3 HSBP1 NOL12 HOXD8 MFAP1 HMGB1 IDI1 SLC38A1 CREBRF RNF170 COX17 TMEM233 PRRT2 ATP6V0B COPS9 TIMM8B PAQR6 SLC27A4 SPEF2 CFAP300 SRRD BCL11B NOP56 CCT6A TUBG1 NHS SMIM19 ZMAT1 PIK3R3 UBTD1 HMGN3 RRP7A SLC1A4 HABP4 UQCRH GADD45A BET1 CHID1 PLA2G6 PRMT2IP GCDH SAMD11 ANKRD36C SLC12A9 APRT DSC3 KLF12 HAUS7 LRRC8D DDIT3 POLR2E PDE4C TMEM208 FASN NGEF WT1 SMIM14 ZCWPW1 PLPPR2 EFTUD2 ATP5ME TBC1D5 RPUSD4 NUDT1 TARBP1 CCT6B TPRN ATP5MF HSD17B7 SLC24A1 OAT HIGD1A LONP1 SPPL2B DPH2 POLR1G ROMO1 SHMT2 GDF15 CCNF RUSC1 PTGES3 DBNL COA3 EBP CALCB CHTF18 TNKS APOLD1 JUN PCLO CLSPN PTER SPEN MAP1B DNAL4 CA8 ORC5 VKORC1L1 FEN1 PDK1 TLCD1 HOXB9 ZFP90 PRPF31 NIPAL2 PRKD2 CENPN AAR2 CHP1 ZNF605 SEC13 KDM6B ZNF827 TMEM38A SHQ1 CCDC50 DRICH1 ZNF76 ZCCHC17 FHIT TRIP13 NUBPL FHOD1 CINP TECR NEO1 COX7C BOP1 DCLK2 AGAP1 KLHL24 CENPW TSTD2 TOMM22 RAB5IF MYORG JHY GPT2 FTSJ3 RCC1L ASIC3 KCTD19 BCAS3 ZBTB37 KLHDC7B TYMS TUBA1B NRGN SLC25A5 VLDLR LPP KIZ CFAP92 PSME3 TRUB2 TFIP11 NDUFA12 RUSF1 SCAMP2 MRPL20 PRMT1 TBC1D24 SLX9 DNAJC2 FGFR3 HMMR ZDHHC12 PYGB CCT3 PCED1A BCL9 ZMYM1 C2orf92 COX7A2 CCDC82 HMOX2 LDLR HERPUD1 TASOR CEBPG SAMHD1 ISG20L2 HSF2BP UQCRQ AMT MVK MED13L MAEA TXNIP TUBA1A OPTN HSP90AA1 EIF4E ZFP62 TADA2A ID3 STC2 CHST12 PDGFA PSMB3 GGACT MTFR2 TMED9 VPS25 CFAP43 MAT2A DUSP8 COX6B1 MAP2 MED10 SEC63 ZNF593 DCAF11 APLF JPT2 RFLNB CTNNB1 TBC1D16 DNAJB1 COMMD4 ALG6 RAD23A ZDHHC3 LST1 CFAP263 SPAG16 SETBP1 ELOVL6 DDI2 STEAP2 PHF23 SHC2 TBL1X MIA2 RFK ARL10 PRDX6 FUOM RAPGEF3 PPIF NOP9 KCNT2 AHI1 PHF7 GNAI2 MRPL4 CARS1 VEGFA DDX24 SLC25A44 C8orf82 DDB2 TUBA4A CNP TCEA1 MRPL9 CACNA1C C5orf63 BAZ2B NUDC TUBB HSPA8 CEP57L1 CSTB ACTG1 CAPRIN2 RIOK3 NIP7 ORMDL2 PRDX1 FOXO4 METAP1D RANBP1 HERPUD2 DCXR SCLT1 IPO4 GSS PAICS PTCD2 NELFCD GPATCH4 LYRM1 ZBTB25 SARS1 TXNL4A HCFC1R1 PRDX4 SLC38A12 ARHGEF9 MVP CMTM8 METTL25B TMEM42 SEMA4A GMDS ATP5MK NOL6 DDX19A PNPLA2 ARPC1A ATP5F1D NEFM RAB39B EIF5A LRP1 ZNF772 NHP2 NIBAN1 SDF2L1 CIRBP EIF1 ARHGAP32 PUF60 PRPF4 NCOA7 DOCK3 C19orf38 NFE2L1 XRN1 PLEKHG1 GADD45GIP1 MSRB1 MRPL21 G6PD DCT GTF3C5 TMEM106B CRMP1 TES LAMTOR4 PLXDC2 INSC PITPNA NOL7 CHST1 SPRING1 ZBTB21 AGO4 ARHGAP18 MRPL36 ADRM1 B3GAT1 TMEM267 SLC25A11 SPC24 IDNK DNAJC8 CYP46A1 UACA CHRM3 TSHZ2 DEF8 PPIA CCDC191 SDF4 TRMT112 ZC3H6 ASL ACTR1B SLC44A5 TTLL12 TOMM5 NDUFAB1 PTMA C1QTNF6 GRB10 RIMS3 VAMP8 CCNQ SCN11A ACCS LPCAT3 PLEKHG4 NCKAP1 DUSP16 PRKAB2 MEF2C FHAD1 BNIP3L ZDBF2 BCAT1 BEST1 FDPS FAN1 PRSS27 LYPLA2 PCYT2 PCK2 NHERF1 RNF44 TSR1 SLC41A3 DDR2 ZNF688 RAPH1 FABP5 PHF21B LONRF2 C15orf40 MXD3 CYBC1 PAK1IP1 SLC43A1 PES1 THBS3 AP3S2 PSPC1 ARRDC3 NR2F6 SLC60A2 CBX1 HSPA1B EBF4 JDP2 MIF4GD RASEF MESD HMGCR ANKRD31 ZNF655 BOC WARS1 ZNF471 SRM SLC6A9 CEBPB PIMREG BDNF BMP4 NDUFA7 RAB1B TCF7 UQCC5 EFHC1 PCMTD2 CREB5 ZNF577 MRPL3 RPRM SLC36A1 CCDC86 PEX5L RBM19 TEDC1 CCDC28B UFL1 NDUFS5 TRMT61A SDHA ARPIN KPNA2 PEPD HSPH1 CFAP53 MRPL34 CISD1 NT5M EMC6 DNAJA1 ZDHHC6 CCNB3 NCLN ARRDC4 KCNB1 DNHD1 PPP1R15A EXOSC7 CEACAM19 RYR2 LRCH2 NLGN1 TBL3 DNAH6 TUBB2A GABBR1 RAN IDS SLC2A11 NIPA2 SEZ6L2 MSRB3 LHX2 TCEA2 BIN1 POLE4 HOXC4 NDUFA1 RFNG DNAH14 LRRCC1 PBX1 ATP5IF1 MCAT G0S2 YWHAG TMA7 ALG9 PAFAH1B3 MTX3 COL7A1 WDR45 CTH RAB11FIP4 NDUFB6 SUMO3 CTU2 CREB3L4 CITED1 POLR1C RAB7A SNU13 PLCB1 SH2D3C DHCR7 MRTO4 YOD1 ZBTB20 DBI RMI1 NUDT16L1 LSG1 PSMC5 DHCR24 SLC52A2 ZNF768 FAT3 GFPT1 CNPY1 EEF1AKMT1 S100P FLT1 PARP3 WDR4 PSMA5 SULT4A1 CORO1B SH2D2A ATP6V1F TALDO1 TPMT VRK3 IQGAP3 CDH7 MUTYH SOX6 LYRM9 SESN2 DRAM2 SCLY ALG3 GCA ZNF32 NDUFB1 TIMM13 CKB DPP3 ADI1 TRNAU1AP TCTN1 NMB TGFBRAP1 GYPC TPI1 FAM227A FBXW4 CEP290 ARPC5 PHF21A NSDHL COQ5 KDM7A DHX37 FEZ1 AP3B2 ATP6V1D KIF20A WNT2B
Column: mmc2.xlsx-6_Filtered_DEGs_Control_vs_NT-Gene_ID
Caption: Table S1

Paper: PMC9270251 (part 1 of 2)
